Paper: PMC12551133
Source: Rummagene, which extracts columns of genes from supplementary tables. Genes are given as human symbols even where the study used another organism, and not in the table's order.

Column: 13287_2025_4679_MOESM1_ESM.docx-0-Gene
Genes (13): ACAN ADAMTS4 ADAMTS5 CCL2 CCL5 CXCL8 GAPDH IL10 IL6 MMP13 MMP3 MRC1 SOX9
